Paper: PMC3305579 (part 1 of 2)
Gene lists read by software from the paper's tables and supplementary files (Rummagene). Names were converted to human gene symbols, whatever the organism studied; row order is not kept.

Column: 1471-2164-13-12.nxml--Gene
Caption: where +1 is assigned to up-regulated genes and -1 to down-regulated genes, see Table **5**  Multi-species derived nerodegenerative signatureVSNL1NEFLCCKYWHAHTUBA4AYWHABNRN1GUCY1B3SCN1ASYPNDRG3PPP2R2BMDH2DYNC1I1RHOCSLC16A1MAPKAPK2CTSBDAB2CLUTBC1D2BZFP36L1SREBF1MDFIC
Genes (24): CCK, CLU, CTSB, DAB2, DYNC1I1, GUCY1B1, MAPKAPK2, MDFIC, MDH2, NDRG3, NEFL, NRN1, PPP2R2B, RHOC, SCN1A, SLC16A1, SREBF1, SYP, TBC1D2B, TUBA4A, VSNL1, YWHAB, YWHAH, ZFP36L1

Column: 1471-2164-13-12-S1.XLS-raloxifene-GeneID
Caption: in the PI3K-mTOR signalling cascade. In this context the results for LY-294002 (PI3K inhibitor) (6**1**)  Additional file 1Expression profiles derived from CMAP and published AD studies. Expression profile signatures derived from pooling CMAP compound treatment replicates, form corticosteroid resistance studies and from various AD stages referenced to age matched controls. These profiles are used to query SPIED. The data is given as excel spreadsheets  Click here for file
Genes (923): ABCF2, ABL1, ABT1, ABTB2, ACAA2, ACOT8, ACRV1, ACSBG1, ACSL1, ACTC1, ACTR5, ACVR1, ADAM17, ADAM9, ADAMDEC1, ADAT1, ADCYAP1R1, ADGRL1, ADGRL4, ADORA3, ADRA1B, ADRB3, AEN, AGGF1, AGR2, AHI1, AHNAK, AK2, AKAP1, AKR1A1, AKR1C1, ALOX12, AMIGO2, AMN, ANGEL1, ANKRD1, ANKRD10, ANOS1, ANP32B, APAF1, APBA3, APOBEC3C, APP, APPBP2, AQP7, ARC, AREG, ARFGAP3, ARHGAP10, ARHGAP29, ARHGEF10, ARHGEF15, ARHGEF3, ARL6IP5, ARL8B, ARPC4, ARPC5L, ASIC1, ASPA, ASPH, ASPHD1, ATF4, ATF7IP, ATG13, ATP1A2, ATP1B1, ATP5MC3, ATPAF1, ATXN1, ATXN10, ATXN2, BAAT, BAG2, BCAR3, BCL7B, BCO1, BECN1, BET1, BLCAP, BOP1, BRAF, BRF2, BTBD2, BTBD3, BUB1B, BZW2, C2, CA1, CA6, CACNB3, CACNG3, CALCR, CALHM2, CAPN2, CARF, CAT, CAV3, CBLL1, CCDC28A, CCDC81, CCDC86, CCL15, CCL22, CCL5, CCND1, CCND3, CCNE1, CCNG2, CCNH, CCSER2, CD46, CD55, CDC40, CDK2AP2, CDKN1A, CDKN1B, CELA1, CEND1, CEP350, CERS2, CETN2, CFAP44, CHN2, CHRNA9, CHRNB1, CHRNB3, CHST6, CKS1B, CLCN3, CLDN4, CLEC1A, CLIP1, CLPX, CLSTN1, CNDP2, CNMD, CNOT1, COA4, COL4A5, COPA, COPB1, COPS4, COPS7A, COQ8A, CORO2A, COX6B1, COXFA4L2, CPEB1, CPNE1, CPS1, CREB1, CREBL2, CRYGD, CSRNP2, CSRP2, CST2, CTH, CTR9, CTSV, CUTC, CXCL13, CXCR6, CYB5R1, CYC1, CYP17A1, CYP2F1, CYP2W1, DAAM2, DAB1, DAB2, DBP, DCAF10, DCAF8, DCTN2, DDAH2, DDIT3, DDIT4, DDR1, DDX24, DDX56, DELE1, DENND4B, DGKG, DHCR24, DHX35, DKC1, DLG2, DLL3, DMTF1, DMXL2, DNAH2, DNAJB9, DNAJC1, DNAJC6, DNAJC7, DNPEP, DPH1, DPP8, DRG1, DTL, DUSP1, DVL2, DYNC1I1, EBAG9, EBNA1BP2, EBP, ECM2, EDARADD, EDNRA, EFNA1, EIF2AK3, EIF3B, EIF3F, EIF4A1, EIF5A2, ELOA, EMD, EMG1, EMP1, ENC1, EPB41L5, EPS15L1, ERC2, ERLIN1, ERO1B, ESF1, ETHE1, ETNK1, EXOC1, EXOSC2, EXOSC7, EXT1, F11, F8, FABP5, FAM114A1, FAM117A, FANCI, FAP, FARSA, FASTKD1, FASTKD5, FAU, FBLN1, FBN2, FBXL18, FBXO22, FBXW7, FCGR3B, FCMR, FDPS, FILIP1L, FKBP6, FLAD1, FLII, FOXA1, FOXB1, FOXH1, FOXI1, FOXM1, FOXO3B, FOXP3, FRMD4A, FZD2, GABRA1, GABRB3, GADD45A, GAL, GALK1, GALNT11, GALT, GAP43, GAREM1, GDF15, GDI1, GGNBP2, GGPS1, GJA1, GJA5, GJB3, GLI2, GMEB2, GMFB, GNAL, GNAQ, GNL3, GNL3L, GNRH2, GOLGA5, GOLPH3L, GPR137, GPR183, GPRC5A, GPRC5B, GPSM2, GPX2, GRK1, GSR, GTF3A, GULP1, GUSB, H1-10, H2AC11, H2AC17, H2AC7, H2AC8, H2BC11, H2BC12, H3-3B, H3C10, H3C12, H3C8, H4C4, HAGH, HBG2, HBP1, HCFC1R1, HEATR6, HECA, HELLS, HEMK1, HERC1, HEY1, HIC2, HIP1, HIVEP1, HIVEP2, HK3, HLA-DRB5, HLA-F, HMBOX1, HMGCL, HMGCR, HNF1A, HOXA3, HOXB8, HSD17B4, HSPA13, HSPA4, HSPA5, HSPB2, HSPB8, IDI1, IDI2, IER5, IFI16, IFI27, IFITM3, IFNGR1, IFNW1, IFT74, IFT88, IGHMBP2, IL10RA, IL13RA1, IL17RA, IL1A, IL1R1, IL36G, IMP3, IMP4, INSIG1, INTS6, IP6K1, IRF2BP1, ISG20, ITGB1BP2, ITM2B, JADE2, JCAD, JRKL, KBTBD2, KCND2, KCNJ3, KCNS1, KDM1A, KDM4D, KHNYN, KIAA0513, KIR2DL4, KIR2DS3, KLF3, KLF9, KLHDC2, KLHDC8A, KLHL12, KLK7, KLRG1, KMT5B, KNTC1, KRT17, KRT5, KRT6C, LAMB3, LAMC2, LAMTOR5, LAT, LDLR, LDLRAP1, LENEP, LHB, LIAS, LIG1, LMO3, LNPEP, LRFN4, LRRC8D, LRRK1, LTF, LZTFL1, MACF1, MAD1L1, MAK16, MALL, MAN1A2, MANBA, MAP1LC3B, MAP2K1, MAP2K4, MAP3K3, MAPKAPK3, MAPRE1, MARK3, MAT2A, MCFD2, MCL1, MCM10, MCM2, MCM5, MCM6, MCM7, MDFIC, MECP2, MED9, MEP1B, METTL17, METTL8, MICA, MKLN1, MMD, MOB1A, MPHOSPH6, MPPED1, MR1, MREG, MRPL17, MRPL24, MRPL4, MRPL57, MRPS17, MRPS18A, MRPS2, MRTO4, MSH6, MSRB1, MSRB2, MSX2, MT1X, MTCL1, MTHFD1, MUC4, MVB12B, MYBBP1A, MYBL1, MYBPH, MYL2, MYL6B, NAB1, NAMPT, NAP1L2, NASP, NAT1, NAT10, NAT8, NCOA3, NDEL1, NDP, NECTIN2, NEK9, NEU1, NFATC4, NFIC, NFIL3, NFKB1, NFU1, NGLY1, NIN, NMT2, NOMO2, NOP14, NOP53, NOVA1, NPY1R, NR1H3, NR2E3, NR3C1, NRBP1, NRTN, NSMF, NUCB2, NUDT4, NUP42, NUP62, NUP88, NUTF2, NXF1, NYNRIN, NYX, OCA2, OCLN, OGDH, OLFM1, OPN1SW, OPRK1, OR2A4, OR5I1, ORC4, OSBP, OSBPL11, OSMR, OTUB2, P2RY1, P4HA2, PA2G4, PAAF1, PACRG, PAICS, PALB2, PAQR6, PAX8, PBX2, PCDHA2, PCMT1, PCYT1A, PDCD11, PDE4DIP, PDE6D, PDIA6, PES1, PFDN2, PFKFB2, PFKP, PGPEP1, PGR, PHF21A, PHKG2, PHLDA2, PHLPP1, PIGA, PIGH, PIK3CA, PIK3R1, PITPNC1, PJA1, PJA2, PKN1, PKP2, PLA2G1B, PLEKHF2, PLEKHG6, PLEKHO2, POLD4, POLE2, POLR1B, POLR1G, POLR2C, POLR2F, POLR2G, POLR3K, POT1, POU2AF1, PPARD, PPEF1, PPIB, PPIF, PPIP5K2, PPM1E, PPM1J, PPP1R9A, PPP4R3B, PRCP, PRDM10, PREB, PREX2, PRKAA2, PRKACA, PRKCG, PRKD3, PRMT2, PRRC1, PRSS2, PRSS23, PSMB10, PSMC1, PSMC5, PSME2, PTCH2, PTCRA, PTDSS1, PTEN, PTHLH, PTPN22, PTPRA, PTPRCAP, PTPRF, PTPRK, PTTG1IP, PUM1, PUS1, PWP2, PYGB, PYGL, QTRT1, QTRT2, R3HCC1, RAB1A, RAB22A, RAB29, RAB31, RAB3GAP2, RAB9A, RABAC1, RABGAP1, RABGEF1, RABIF, RALB, RAN, RAPGEF2, RAPGEF6, RARA, RASL12, RB1CC1, RBKS, RBM19, RBM22, RBM23, RBMS2, RBMX2, REL, RELB, RETREG2, RFX5, RHOBTB3, RIGI, RIN2, RLN1, RNASEL, RND2, RND3, RNF125, RNF13, RNF5, RPA4, RPL39L, RPL7A, RPL9, RPS2, RPS26, RPS6KA4, RRAS, RRBP1, RTEL1, RTN1, RTN4, RUVBL1, RWDD2A, RWDD3, RXYLT1, RYBP, SAA2, SAMD14, SAMD4B, SAP30, SARAF, SARM1, SATB2, SCTR, SCYL3, SDAD1, SEC16A, SEC22A, SEC23B, SEC24A, SEC24C, SEC24D, SEC31A, SEMA4C, SEMA6D, SENP5, SERINC1, SERINC3, SERPINA4, SERPINE1, SETMAR, SETX, SEZ6L2, SF3B3, SGMS1, SGPP1, SH2B1, SH2B3, SH3GLB1, SHLD2, SIDT2, SIRT2, SLC12A5, SLC16A2, SLC17A7, SLC19A3, SLC22A17, SLC22A8, SLC25A10, SLC25A12, SLC25A23, SLC27A5, SLC29A1, SLC2A14, SLC2A6, SLC2A8, SLC31A1, SLC31A2, SLC33A1, SLC35E2B, SLC35E3, SLC37A4, SLC4A4, SLC68A1, SLC6A6, SLC8A2, SLCO1B3, SLCO4C1, SMAD3, SMPD1, SNAI2, SNRK, SNX13, SOCS3, SOCS7, SOD2, SPAG11A, SPATA31A3, SPATA7, SPEN, SPP2, SPRED2, SRD5A1, SREBF1, SRGAP2, SRM, SRPRB, SRR, SRSF10, SRSF7, SS18L2, SSB, SSH3, SSR4, ST7L, STARD13, STC2, STIM1, STK4, STMN1, STRN, STX7, STXBP1, SUPT20H, SUPT7L, SUPV3L1, SYT5, TACSTD2, TAF15, TAF1B, TAF4B, TAGLN, TAOK3, TAX1BP3, TBC1D5, TBK1, TCAP, TCP1, TDRKH, TENM4, TERF2, TEX14, TEX261, TEX264, TFAP2A, TFAP2C, TGFBI, THBS3, THSD4, TIE1, TIMM9, TJP2, TJP3, TKFC, TM9SF3, TMCO1, TMEM135, TMEM94, TMPRSS15, TMPRSS2, TMPRSS3, TNFAIP1, TNFRSF10C, TNPO2, TNS4, TP53BP2, TPD52L2, TPM4, TRAF3IP3, TRAP1, TRIM14, TRIM2, TRIM23, TRIM28, TRIM46, TRIOBP, TRIP13, TRPM4, TSC1, TSC22D1, TSC22D2, TSC22D3, TSPYL1, TSPYL2, TTC21B, TTLL12, TTLL3, TTLL4, TUBB1, TUBD1, TUBGCP2, TWNK, TXN2, TXNDC9, TXNL4A, TYR, UAP1L1, UBE2A, UBE2H, UBE2L3, UBFD1, UBIAD1, UCK2, UGCG, UGT1A3, UGT1A6, UNC13B, UNC5CL, UNG, URB1, URB2, USF2, USO1, USP3, USP34, USP4, USP5, USP6, UTP14C, UTP20, VAC14, VAV3, VPS13A, VPS13B, VPS26A, VPS35, VPS37C, VPS54, VTI1B, WAC, WAPL, WASHC5, WDR12, WDR4, WDR43, WDR44, WDR46, WDR7, WDR74, WDR76, WNT7B, WSB1, WT1, WWOX, XCL1, XPA, XRCC2, YEATS4, YIPF5, YPEL5, ZBTB1, ZCCHC14, ZCWPW1, ZFAND1, ZFAND6, ZFP69B, ZFY, ZFYVE26, ZMPSTE24, ZNF140, ZNF157, ZNF165, ZNF184, ZNF195, ZNF214, ZNF274, ZNF318, ZNF32, ZNF343, ZNF430, ZNF446, ZNF460, ZNF500, ZNF562, ZNF586, ZNF593, ZNF787, ZPBP, ZRSR2, ZSCAN5A

Column: 1471-2164-13-12-S1.XLS-tamoxifen-GeneID
Genes (671): ABCC1, ABCD4, ABCE1, ABCG2, ABLIM3, ACAA1, ACAD10, ACOT9, ACR, ACTC1, ACTG2, ADAMDEC1, ADCY9, ADD1, AGER, AHSA1, AJAP1, ALDH1A3, ALDH1B1, ALDH3A2, ALG9, AMD1, ANAPC1, ANAPC2, ANXA1, AOC2, AP1S1, AP3S2, APBA3, APEX1, APOD, APPBP2, ARFGEF2, ARHGAP25, ARHGEF10, ARHGEF3, ARHGEF9, ARID5B, ARIH1, ARL8B, ARMCX1, ARPC4, ARR3, ASPSCR1, ATAD3A, ATF7, ATF7IP2, ATP2A3, ATP5F1B, ATP9A, ATXN1, BAX, BAZ2B, BCAM, BCAT2, BCL3, BCS1L, BHLHE40, BICD1, BICD2, BICRAL, BIRC7, BMAL1, BRD3, BTBD3, BTN3A2, BYSL, C3AR1, CACNA1I, CACNA2D3, CADM3, CAP1, CAP2, CARD14, CARS1, CBL, CBX6, CCDC28B, CCDC88C, CCNB2, CCNE1, CCNE2, CCNG2, CCNT2, CCT6A, CD83, CD9, CDC25A, CDCA4, CDK12, CDK17, CDK2, CEACAM4, CEP152, CEP83, CES2, CETN3, CGGBP1, CHAF1B, CHD1L, CHD4, CHRNA2, CHRNA5, CHRNG, CKB, CLCA1, CLDN4, CMPK1, CNKSR1, COMMD3, COPS7B, COX7A2L, CPA2, CPB2, CPNE1, CREB3L2, CREBZF, CRYZ, CSF1R, CSPG5, CXCR4, CXXC1, CYB5A, CYP1A1, CYP26A1, CYP3A7, DBT, DCLRE1A, DCTN2, DCUN1D3, DDIT4, DDX21, DDX51, DDX56, DENND1C, DFFA, DGKB, DGKG, DGKI, DHPS, DIS3, DNAI7, DNAJB9, DNAJC9, DNMT3B, DOC2B, DPP3, DPP6, DRC3, DRD5, DRG1, DTL, DUS2, DUSP8, DXO, ECE2, EED, EEF2, EIF3B, EIF3H, EIF4A3, EIF4E, EIF4EBP2, EIF5A, ELAPOR1, ELOA, ELOVL5, EML5, EMP1, ENDOD1, ENDOG, ERBB2, ERCC3, ERLIN2, ETFDH, EXOSC5, EXOSC8, EXOSC9, FAM111A, FAM13A, FAN1, FBLN5, FBN1, FBXL6, FBXO42, FBXW12, FFAR2, FGD6, FGFR1, FOXO3B, FTL, FTSJ3, FUT2, FUT4, FUT8, FUZ, GALE, GCDH, GGCX, GIPC2, GLA, GLDC, GLIPR1, GLUD2, GNB5, GNL3, GOLGB1, GOSR1, GPBP1L1, GPHRB, GRAMD1B, GRWD1, GSK3A, GSTT2, GTF2F2, GTF2H1, GTF3A, H3C8, H4C13, HAP1, HAVCR1, HBD, HBP1, HCFC1, HCK, HELLS, HERPUD1, HHAT, HIF1A, HIP1, HIPK2, HIRA, HMGA2, HNF4A, HNMT, HNRNPA0, HNRNPF, HNRNPM, HNRNPU, HOOK1, HOPX, HSD3B2, HSPA5, HSPB8, HYAL2, IER2, IER3, IFNA10, IFNA5, IFNGR1, IFT122, IFT88, IGF2R, IGFBP4, IL18, IL4, IL7R, IMP3, INS, INTS11, INTS8, IPO8, IPO9, IQGAP1, IRGC, ITGAE, ITGAM, ITPK1, ITPR3, JAG1, KCNC4, KCTD9, KDELR3, KDM1A, KDM3A, KDM5B, KHDC4, KIF20B, KIFC1, KLF10, KLF5, KLF9, KLRF1, KRR1, LAD1, LARP7, LAT2, LDHB, LEMD3, LGALS7, LHX2, LIM2, LIPA, LIPF, LRCH4, LRP8, LSM2, LTBP3, LY6G6C, LYST, MACF1, MAGEC3, MAL, MAP1S, MAP2K5, MAP3K7, MAST4, MBIP, MBTPS2, MCCC1, MCM10, MCM4, MED15, MED17, MED9, MEGF9, METTL1, MEX3D, MICB, MINPP1, MIP, MLX, MMP19, MMP27, MNS1, MPHOSPH6, MPO, MPZ, MRPL24, MRPL42, MRPL52, MRPL57, MRPS12, MSH2, MSH6, MSRB1, MSRB2, MT1F, MTG1, MTMR8, MTREX, MTRF1L, MUTYH, MXRA5, MYBL1, MYCT1, MYLIP, MYO18A, MYO6, MZF1, MZT2B, NAP1L2, NARS2, NCAM2, NCAPG2, NDE1, NDUFA1, NEBL, NEIL3, NETO2, NEU1, NFATC2IP, NFIC, NFKBIL1, NOL6, NOL7, NONO, NPHS2, NT5C2, NUAK2, NUDT4, NUP37, NUP50, NXT1, OPTN, OR12D2, OR7A5, ORC6, OSBPL9, OTUB1, OVOL2, PADI1, PAK1IP1, PARP12, PBK, PBX1, PCDHB3, PCNA, PCTP, PCYOX1L, PDCD11, PDCD5, PDE3A, PDE4C, PDE4DIP, PDE6D, PELI2, PEPD, PEX19, PFAS, PFDN6, PFKFB3, PFKM, PGRMC1, PHF7, PHLDA1, PHLDA2, PIK3C2B, PIPOX, PITPNM1, PKNOX2, PKP2, PLA2G3, PLAAT4, PLD2, PMM2, PNOC, PNPLA6, PNRC1, PODXL2, POGK, POGLUT2, POLE2, POLG, POLR1B, POLR1C, POLR2A, POLR2F, POLR3K, POMGNT1, POMT1, POMZP3, POP4, POU4F1, PPL, PPM1B, PPM1E, PPP3CB, PPP3R1, PRC1, PRCC, PRDM10, PRMT7, PROS1, PRPS1, PRSS23, PRSS8, PSMD14, PTH1R, PTMS, PTPRK, PTRH2, PUDP, PUM3, PWP2, PYGL, QTMAN, RAB27B, RAB28, RAB35, RAB3A, RAB3D, RAD23B, RAD51C, RALGPS2, RAN, RANGRF, RAPGEF6, RB1CC1, RBM8A, RC3H2, RCC1, RFC4, RGS10, RHOA, RHOBTB1, RIF1, RIMS1, RIPPLY3, RNASE2, RND3, RNF167, RNF19B, RNF43, RNPEPL1, RPL13A, RPL24, RPL3, RPRD2, RPS19, RPS26, RRM1, RS1, RSAD1, S100P, SACM1L, SAFB2, SAT1, SBF1, SCHIP1, SCRIB, SCYL2, SEC31A, SEMA6A, SERBP1, SETD2, SF3A3, SFMBT1, SGCE, SGCG, SGMS1, SH3GL1, SHOX2, SIGLEC15, SIPA1, SKP2, SLBP, SLC16A8, SLC17A3, SLC19A1, SLC25A15, SLC25A17, SLC25A22, SLC25A44, SLC29A1, SLC31A1, SLC35E1, SLC35F5, SLC39A7, SLC61A1, SLC6A3, SLC9A3, SMARCB1, SMC5, SMN1, SMPDL3A, SNAPC5, SNRPB2, SOCS7, SORBS1, SOX17, SPAM1, SPCS2, SPG11, SPIN2B, SPINK2, SPRED2, SPRY2, SRBD1, SRF, SRPRB, SRRM2, SRSF2, SSX2IP, STARD13, STEAP4, STK17A, STX17, STX2, SUCLG2, SUMO4, SV2C, SYMPK, SYNGR3, TAF5, TAOK2, TARBP1, TAX1BP3, TBL3, TBX21, TCOF1, TDRD7, TERF1, TFAM, TFAP2A, TFF1, THBS3, TIAL1, TIMM22, TIMM23, TIMM9, TJP3, TLE4, TMCC1, TMEM184B, TMEM45A, TMPO, TMPRSS2, TNFAIP3, TNFRSF11B, TNFRSF4, TNIP1, TNK1, TNN, TNXB, TOM1, TOM1L1, TOR1B, TPBG, TRAPPC12, TRAPPC2L, TRIB1, TRIM2, TRIM29, TRMU, TTF1, TUBA3D, TUBGCP4, TWNK, TXNRD1, UBA52, UBAC1, UBIAD1, UCK2, UGT1A1, UGT1A6, UNG, UPF1, URB2, USP14, USP33, UTP14A, VAV1, VAV2, VCY, VDAC2, VDAC3, VDR, VMP1, VPS13B, VPS33B, VPS8, WDR43, WDR6, XAB2, XCR1, XKR8, XPO1, XPO7, YARS1, YEATS2, YWHAH, ZBTB39, ZCCHC4, ZCCHC8, ZFAND5, ZFP2, ZFYVE9, ZMAT3, ZMIZ1, ZMYND11, ZNF124, ZNF165, ZNF184, ZNF224, ZNF282, ZNF335, ZNF34, ZNF394, ZNF410, ZNF43, ZNF440, ZNF443, ZNF467, ZNF562, ZNF586, ZNF75D, ZNF771, ZNF804A, ZWILCH, ZZZ3

Column: 1471-2164-13-12-S1.XLS-corticosteroid_resistance-GeneID
Genes (487): AADAC, ACSL1, ACTR3, ADAM9, ADAT1, ADGRE2, AEBP1, AHCTF1, AHNAK, AHR, AKAP17A, ALDH1L1, ALG13, ALMS1, ALPK1, AMD1, ANKRD28, ANO10, ANXA2, ANXA4, AP1S2, AP2B1, APBA3, ARC, ARF1, ARF4, ARFGAP3, ARFGEF1, ARHGDIA, ARHGEF3, ARL6IP1, ARL8B, ARMCX1, ATF3, ATP2A2, ATP6V0D1, ATP6V1D, B3GAT3, B4GALT5, BACH1, BACH2, BASP1, BAX, BAZ1A, BCL7A, BCOR, BCR, BHLHE40, BIRC3, BMP1, BMP2, BRD1, BRD3, BZW1, CACNA1G, CAD, CADM3, CALM1, CAMK2A, CAPZA2, CASP3, CASP4, CBX5, CCDC40, CCND2, CCNG1, CCNH, CCT2, CD164, CD44, CD55, CD69, CD79B, CD83, CD86, CDK17, CDKL3, CDKN1A, CDV3, CEMIP2, CERS4, CHIC2, CHST11, CHSY1, CITED2, CLDN3, CLDND1, CLEC2B, CLPTM1, CNNM3, CNTN6, COPB1, COQ3, CRADD, CREB5, CSF3R, CSTB, CTR9, CTSB, CYB561, CYFIP2, CYRIA, CYTIP, DAPK1, DAZAP2, DCTN4, DDAH2, DDX3X, DEFA1, DENND5A, DERL1, DHODH, DHRS7, DHX15, DIP2A, DNAJA1, DNAJA2, DNAJB6, DONSON, DOT1L, DPM1, DPY19L1, DSE, DUSP10, DUSP14, DUSP2, DUSP5, DYNC1LI1, DYNLL1, E2F1, EBP, ECM1, EFNA1, EIF1AX, EIF3J, EIF4A3, EIF5, EIF5A, ELF4, EMP1, ENDOD1, EPHB1, EPHX3, EPS15L1, ERP44, ESF1, ETV3, EVC, EVI2A, F2RL2, FBN2, FBXW12, FCGBP, FERMT2, FGFR4, FHOD1, FLT1, FLT3, FOS, FOSB, FOSL1, FOSL2, FPR1, FZD6, GABRA4, GADD45B, GALNT7, GCH1, GMFB, GNA13, GNAI3, GNG11, GNG13, GOLGA1, GOLPH3, GPD2, GPR65, GRM8, GSPT1, GTF2B, GTF2H3, H1-1, H1-10, H2BC15, H2BC21, H2BC5, H4C13, HAUS2, HCAR3, HELLS, HEXIM1, HEY1, HIVEP2, HNRNPD, HNRNPM, HOMER1, HRK, HSPA13, HSPA8, IFI30, IFITM1, IFNAR2, IFRD1, IL1R1, IMPA1, INHBC, INPP1, INPP5A, INSIG1, INTS7, IPO7, ITCH, ITGA4, JOSD1, KCNJ10, KCTD17, KCTD5, KIF5B, KIR3DL2, KLF4, KLF6, KLF9, KLHL21, KLHL28, KPNA4, KRR1, L2HGDH, LAMTOR3, LARS1, LCP1, LCP2, LDHA, LIMS1, LMNA, LMOD1, LPAR6, LPIN1, LSM12, LXN, LY6G6C, MAFF, MALT1, MAN2A1, MAP2K1, MAP3K8, MAPK1, MAPK7, MCL1, MCM5, MDK, MECP2, MED17, METAP2, MFSD11, MGAT2, MMP9, MORF4L2, MR1, MTMR6, MYBL2, MYC, MYH10, MYH4, MYOZ3, MYRIP, MZT2B, NCR1, NDEL1, NECAP1, NECTIN2, NEU1, NFE2L2, NFKB1, NFX1, NHERF1, NID2, NKG7, NR4A1, NR4A2, NR4A3, NUCKS1, NUP153, NUSAP1, OAT, OGT, OR2H2, ORC5, OSBP, OXSR1, PACSIN2, PASK, PCDHGA8, PCLO, PDCD10, PDE4B, PDE4C, PER2, PFKFB3, PHF2, PHKB, PHLDA2, PHLDA3, PHLDB1, PHLPP1, PIK3CA, PKN1, PLA2G15, PLAG1, PLAUR, PLIN2, PLP2, PMM1, PNMA1, PNRC1, POLD1, POLR1B, PON2, POU2AF1, POU5F1B, PPM1D, PPP2R1B, PPP2R2D, PRKAR1A, PRKCB, PRKCH, PRNP, PROX1, PRPF40A, PRRC1, PRX, PSMA3, PSMB2, PTP4A1, PTS, PYHIN1, QRSL1, RAB1A, RAB21, RAB8B, RAB9A, RABGAP1, RABGEF1, RALBP1, RANBP2, RANBP9, RAP1A, RAPGEF5, RBL2, RBM14, RCBTB2, RCOR1, REL, RGS12, RIT1, RNF103, RNF11, RNF2, RPL37A, RPL38, RPS10, RPS11, RPS19, RPS28, RPS6KA2, RPS6KA3, RYBP, S100A12, S100A8, S100A9, SACS, SAR1B, SAT1, SAV1, SCARB1, SCIN, SCML1, SDCBP, SDK2, SEPHS1, SERINC1, SERPINA5, SERPINB1, SERPINE1, SETD3, SGK1, SH2B2, SH2B3, SH3BP5, SH3GL1, SLBP, SLC10A3, SLC16A1, SLC1A5, SLC1A6, SLC25A32, SLC2A3, SLC30A1, SLC35E1, SLC35H1, SLC38A2, SLC39A8, SLC5A3, SLC9A2, SMAD1, SMAD3, SMC3, SMC4, SNAI1, SOCS5, SPANXA1, SPINT1, SPRY1, SQLE, SRSF3, SRSF7, SRSF8, SSRP1, SSTR2, STAM, STAU1, STK17B, STMN1, SYK, TAF1D, TAOK1, TBX21, TCEAL1, TIMP1, TLE3, TM9SF2, TMBIM1, TMBIM4, TMED5, TMEM156, TMEM158, TMEM165, TMEM184B, TMEM43, TMEM50B, TMT1A, TMX4, TNFRSF10B, TNFRSF1A, TNFRSF1B, TNIP2, TP53BP2, TRAPPC4, TRIM33, TRIP11, TSC22D1, TUBB3, TXNDC15, UAP1, UBE2A, UBE2E3, UBE2G1, UBE2N, UGT2B17, USP10, VAMP7, VASH2, VMP1, VPS26C, WBP11, WDR1, WDR26, WDR47, WIPF2, WNT16, WTAP, XRCC2, YES1, YWHAE, YWHAH, YWHAZ, ZBED2, ZEB1, ZFP36, ZFP57, ZMIZ2, ZNF160, ZNF207, ZNF32, ZNF428, ZNF611, ZNF665, ZNF768

Column: 1471-2164-13-12-S1.XLS-severe_AD-GeneID
Genes (1485): A1CF, AAK1, AASDHPPT, ABCA1, ABCB6, ABHD14A, ABL1, ABLIM3, ACAA1, ACACA, ACAD10, ACADS, ACLY, ACO2, ACOT13, ACP1, ACSL3, ACTB, ACTG1, ACTMAP, ACTN1, ACTN2, ACTR10, ACTR1B, ACTR2, ACTR3, ACYP2, ADCY1, ADCY2, ADD1, ADD3, ADGRA3, ADGRB3, ADGRL1, ADGRL3, ADNP2, ADRB2, AGO2, AGPS, AHI1, AHNAK, AIMP2, AIRIM, AK1, AK5, AKAP11, AKAP13, AKT3, ALG5, ALG8, ALK, ALMS1, AMACR, AMFR, AMT, ANAPC5, ANGPT1, ANGPTL2, ANK1, ANK3, ANKHD1-EIF4EBP3, ANKRD10, ANKRD46, ANP32A, ANXA7, ANXA8, AP2M1, AP2S1, AP3S1, AP5M1, APLP2, APOO, APTX, AQP1, AQR, ARF1, ARF3, ARFGAP2, ARFGEF2, ARFRP1, ARG2, ARHGAP26, ARHGAP32, ARHGEF10, ARHGEF10L, ARHGEF6, ARHGEF9, ARID1A, ARID4A, ARID5B, ARIH2, ARL4C, ARMCX1, ARMCX6, ARMH3, ARNT, ARPP19, ARPP21, ASB9, ASCL1, ASH2L, ASIC3, ASPH, ASTN1, ATF5, ATF7IP, ATOSB, ATP1A1, ATP1B1, ATP1B3, ATP2A2, ATP2B1, ATP2B4, ATP2C2, ATP5F1A, ATP5F1B, ATP5F1C, ATP5IF1, ATP5MC3, ATP5MF, ATP5MG, ATP5MJ, ATP5PB, ATP5PD, ATP5PF, ATP5PO, ATP6AP2, ATP6V0C, ATP6V0E1, ATP6V1A, ATP6V1B2, ATP6V1D, ATP6V1E1, ATP6V1F, ATP6V1G2, ATP6V1H, ATP8A1, ATP9A, ATP9B, ATR, ATRN, ATRNL1, ATRX, ATXN10, ATXN7, AUH, AUTS2, AVL9, B3GALNT1, BABAM1, BACH2, BAG5, BBOX1, BCAN, BCAT2, BCLAF1, BEX3, BEX4, BGN, BICC1, BLVRA, BNIP3L, BOLA2, BRAF, BRAP, BRD3, BRD4, BRS3, BSCL2, BSDC1, BSN, BTRC, BUB3, C1GALT1, C1QBP, C1S, C1orf216, C2CD2, C2CD5, C4A, C6orf62, C9orf40, CA1, CAB39, CACNG3, CACYBP, CADPS2, CALD1, CALR, CAMK2N1, CAMSAP2, CAMTA1, CAND1, CAP1, CAPRIN2, CASD1, CASK, CASP6, CBLB, CCDC69, CCHCR1, CCK, CCNA1, CCNG2, CCNH, CCNL1, CCNT2, CCPG1, CCSER2, CD1D, CD200, CD2AP, CDC16, CDC40, CDC42, CDC42EP4, CDC50A, CDH5, CDIP1, CDK13, CDK16, CDK17, CDK5, CDK5R1, CDKN1C, CDKN2C, CDO1, CEACAM1, CENPB, CENPQ, CEP112, CEP15, CEP350, CFAP44, CFLAR, CHCHD2, CHD3, CHD4, CHKB, CHL1, CHMP1A, CHMP2B, CHN1, CHN2, CHST10, CIB1, CISD1, CKMT1A, CLASP2, CLDN10, CLPTM1, CLSTN1, CLTA, CLTC, CLU, CMC2, CMTM6, CNPY2, CNPY3, CNR1, CNTNAP2, COBL, COL11A2, COL5A2, COL8A2, COMT, COPG1, COPS5, COPS7A, COPS8, COTL1, COX11, COX15, COX4I1, COX5A, COX5B, COX6A1, COX6B1, COX6C, COX7A2, COX7B, COX7C, COX8A, COXFA4, CPA2, CPNE3, CPT1A, CPT2, CREBBP, CREM, CRIM1, CRTC3, CS, CSE1L, CSK, CSNK1G1, CSNK2A1, CSPG5, CTBP2, CTDSP2, CTNND2, CTSB, CTTN, CTTNBP2NL, CUL4B, CUTA, CWC25, CX3CL1, CYCS, CYFIP2, CYLC1, CYP11B1, CYP2C9, CYP3A4, CYRIB, CYTH2, DAAM2, DAB2, DAXX, DAZAP1, DCAF7, DCP2, DCT, DCTN2, DDB2, DDR1, DDR2, DDRGK1, DDX1, DDX23, DDX24, DDX27, DDX47, DDX50, DEGS1, DENND2A, DENND2B, DGKI, DGUOK, DHCR7, DHPS, DHRS12, DHRS3, DHTKD1, DIAPH2, DIDO1, DIPK1A, DIRAS3, DKC1, DLD, DLG5, DLGAP2, DMC1, DMPK, DMXL2, DNAAF2, DNAJB2, DNAJB9, DNAJC12, DNAJC24, DNAJC6, DNM3, DNMBP, DNTTIP2, DOCK9, DPF3, DPYSL3, DRAM1, DRAP1, DSPP, DTNA, DUS2, DVL3, DYNC1H1, DYNC1I1, DYNC1I2, DYNLL1, DYNLRB1, DYNLT3, DYRK1A, E2F6, EBAG9, ECPAS, EEF1D, EEF1G, EFEMP2, EFHC2, EFNB2, EFR3A, EHD3, EI24, EIF2AK2, EIF2B3, EIF3B, EIF3K, EIF3M, EIF4A1, EIF4B, EIF4E, EIF4EBP2, EIF4G1, EIF4H, EIF5B, EIF6, ELAPOR1, ELF2, ELMO1, ELOC, ELOVL4, ELP5, EMC7, EMID1, ENO2, ENOPH1, ENPP4, ENSA, ENTPD4, ENTPD6, ENTREP1, EP400, EPB41L1, EPB41L3, EPOR, ERCC6, ERG, ERLIN2, EXD2, EXOC1, EXPH5, EZR, F7, F8A1, FABP7, FAIM2, FAM107A, FAM114A1, FAM131A, FAM13B, FAM149A, FAM153A, FAM162A, FAM174B, FAM20B, FAM216A, FAM234B, FAM3C, FAM8A1, FASN, FASTKD3, FAXDC2, FBRS, FBXO3, FBXO38, FBXW4, FERMT2, FEZ2, FGD2, FGF1, FGF13, FGFR1, FGFR3, FH, FKBP1A, FKBP3, FLAD1, FLNA, FLNC, FOXG1, FOXJ2, FOXO1, FOXO3, FRAT1, FRY, FTH1, FTL, FTO, FURIN, FXYD1, FXYD6, FYCO1, FYN, G3BP2, GABARAPL1, GABBR2, GABRR1, GAD1, GALE, GAMT, GAP43, GAPDH, GAREM1, GATAD2A, GATD3, GCC2, GCDH, GCFC2, GEMIN8, GET1, GFAP, GGCT, GGNBP2, GGPS1, GGTLC1, GHITM, GJA1, GLDC, GLO1, GLOD4, GLRX, GLS, GLUL, GLYR1, GMPPA, GNA12, GNAO1, GNAS, GNB1, GNG10, GOLGA1, GOLGA3, GOLGA4, GOLGA5, GOLGA8A, GOT1, GOT2, GPD1L, GPI, GPM6A, GPN1, GPRASP1, GRAMD2B, GSTA4, GSTM1, GSTM2, GSTM4, GSTM5, GSTO1, GUCY1A1, GUCY1B1, GUK1, H1-2, H2AC18, HADHA, HBEGF, HCCS, HDAC1, HDGFL3, HECTD4, HEPH, HERC1, HERC3, HERC5, HEXB, HFE, HIGD1A, HINT1, HIVEP2, HLA-A, HLA-E, HMG20A, HMG20B, HMGCR, HMGCS1, HMOX2, HNRNPA3, HNRNPD, HNRNPDL, HNRNPR, HNRNPUL1, HOXC4, HPCAL4, HPRT1, HS1BP3, HSD17B12, HSDL2, HSPA12A, HSPA13, HUNK, IARS1, ICA1, ID4, IDH3A, IDS, IFNGR2, IFT38, IFT70A, IGFBP6, IL13RA1, IL18, IL20RA, IL27RA, ILF2, IMPA1, INA, INPP5A, INPP5F, IPO5, IPO7, IQCK, IQSEC1, IRAK3, ISCA1, ISCU, ISG20L2, ITGA10, ITGA7, ITGB4, ITGB5, ITGB8, ITM2B, ITSN1, ITSN2, JAM2, JMJD6, JOSD1, KANK1, KAT5, KAT6B, KCND2, KCND3, KCNIP2, KCNK1, KCNMA1, KCNN3, KCTD15, KCTD7, KDM5C, KIF1B, KIF2C, KIF5C, KIFBP, KLC1, KLF7, KLHL18, KLHL20, KLHL24, KLHL27, KPNA2, KPNA3, KPNA6, KRAS, KRT10, KXD1, L1CAM, LAMA4, LAMB2, LAMP5, LANCL1, LDB2, LDHA, LDOC1, LEF1, LGR4, LIFR, LIMCH1, LIMK2, LMO4, LPIN1, LPP, LRCH3, LRP10, LRP12, LRPPRC, LRRC23, LRRC40, LRRC41, LRRC47, LRRC8B, LRRFIP1, LSM5, LTBP2, LTN1, LZTR1, MACF1, MACO1, MAGED1, MAP1LC3B, MAP2K1, MAP2K3, MAP2K4, MAP3K5, MAP3K9, MAP4, MAPK1, MAPK6, MAPK9, MAPKAPK2, MATN2, MATR3, MAU2, MAVS, MBP, MCL1, MCM4, MCTP1, MDFIC, MDH1, MDH2, MEAF6, MED1, MED13L, MED14, MED20, MED22, MEF2A, MET, METTL13, MEX3C, MEX3D, MFAP1, MFAP5, MGAT1, MGMT, MGST3, MIA2, MICALL2, MICU1, MKRN1, MLC1, MLF2, MLH3, MLLT11, MLX, MOAP1, MOB1A, MOCOS, MOCS2, MORC2, MPP1, MPST, MRGBP, MRPL15, MRPL19, MRPL3, MRPL57, MRPS30, MRPS35, MRTFB, MSL1, MSMO1, MSN, MTF1, MTHFD2L, MTHFSD, MTIF2, MTMR3, MTX2, MUC1, MXRA8, MYD88, MYDGF, MYH10, MYLK, MYO10, MYO18A, MYO5C, NAA35, NAIP, NAMPT, NAP1L2, NAP1L3, NARS1, NAV3, NAXD, NBPF12, NCBP1, NCOA3, NCOR2, NDEL1, NDFIP1, NDRG2, NDRG3, NDRG4, NDUFA1, NDUFA5, NDUFA8, NDUFAB1, NDUFB1, NDUFB2, NDUFB5, NDUFB6, NDUFB8, NDUFC1, NDUFC2, NDUFS2, NDUFS3, NDUFS4, NDUFV2, NEBL, NEFL, NEFM, NEK9, NELFB, NELL2, NENF, NES, NETO2, NFE2L1, NFIB, NFU1, NFX1, NID1, NLRP1, NME1, NME4, NME7, NOLC1, NOSIP, NOTCH1, NOTCH2, NPRL3, NPTN, NPY, NRCAM, NREP, NRF1, NRGN, NRN1, NRXN1, NSFL1C, NSUN3, NT5DC2, NTHL1, NTRK3, NUCKS1, NUFIP1, NUMA1, NUP50, NUP85, NUP88, NUP98, NXT1, OARD1, OASL, OAT, OCRL, OGFOD2, OLFM1, OPA1, OPCML, ORC5, OSBPL10, OSGIN2, OXCT1, P3H1, P4HTM, PA2G4, PAAF1, PABPC3, PAFAH1B1, PAFAH2, PAH, PAIP1, PALM2AKAP2, PAM, PAPSS1, PAWR, PAX6, PBRM1, PBX1, PBXIP1, PC, PCDH11X, PCLO, PCM1, PCMT1, PCNX4, PCP4, PCSK5, PDAP1, PDCD11, PDCD4, PDE10A, PDE4DIP, PDGFB, PDHA1, PDHB, PDIA4, PDSS2, PEDS1-UBE2V1, PEG10, PEG3, PELI1, PELP1, PER1, PEX11A, PEX11B, PEX3, PFDN2, PFDN4, PFKM, PFKP, PFN2, PGAM1, PGAP6, PGC, PGF, PGK1, PGLS, PGM1, PGRMC1, PHACTR2, PHGDH, PHLDA1, PHLDB1, PI4KA, PIAS1, PIAS4, PID1, PIGK, PIK3C3, PIK3R1, PILRB, PIP4K2C, PIP5K1A, PIP5K1B, PITPNB, PITPNC1, PITRM1, PJA1, PJA2, PKP4, PLA2G5, PLAAT4, PLCB1, PLCE1, PLD3, PLEKHB2, PLEKHJ1, PLEKHM1, PLK2, PML, PMP2, PMPCB, PNKP, PNMA2, PNMA8A, PNPLA6, POLE3, POLR1B, POLR2H, POMP, POMZP3, POP5, PPA1, PPARD, PPIA, PPIC, PPIG, PPME1, PPP1R2, PPP2CA, PPP2R2B, PPP2R3A, PPP2R5C, PPP2R5E, PPP3CA, PPP3CB, PPP3R1, PPT2, PRAF2, PRDX2, PRDX6, PREPL, PRKACB, PRKAR1A, PRKAR2A, PRKAR2B, PRKCB, PRKD2, PRKX, PRMT1, PRMT2, PRNP, PRPF38B, PRPS2, PRR16, PRRX1, PRUNE2, PSD3, PSD4, PSG3, PSG6, PSIP1, PSMA4, PSMB2, PSMB3, PSMB4, PSMB6, PSMC2, PSMC3IP, PSMC6, PSMD1, PSMD12, PSMD6, PSME4, PSMG2, PSPC1, PTH1R, PTS, PUM2, PXN, PYGM, QKI, RAB11A, RAB11B, RAB13, RAB1B, RAB2A, RAB31, RAB6A, RABGAP1L, RAC1, RAD51AP1, RALA, RALGAPA1, RALYL, RANBP9, RAP1GDS1, RAPGEF2, RAPGEF4, RAPGEF5, RASL12, RB1CC1, RBCK1, RBM28, RBM3, RBM38, RBMS1, RBPMS, RBX1, RDH11, REEP1, REEP5, REG3A, RFK, RGL2, RHOBTB3, RHOC, RHOT1, RIDA, RIN1, RIOK3, RIT2, RND2, RNF11, RNF114, RNF14, RNF4, RNGTT, RO60, ROBO1, RPL10, RPL13A, RPL14, RPL15, RPL35A, RPL38, RPL4, RPP14, RPP30, RPRD2, RPS19, RPS21, RPS24, RPS4X, RPS6KB1, RREB1, RRP8, RSF1, RSRP1, RTL8C, RTN1, RTN3, RTN4, RUBCNL, RUFY1, RUFY3, RWDD3, RXRB, RYBP, S100A11, SACS, SAFB, SALL2, SAP18, SAP30BP, SART1, SASH1, SAT1, SATB2, SC5D, SCAF4, SCD5, SCFD1, SCG5, SCHIP1, SCLY, SCN1A, SCN3A, SCN3B, SDC2, SDC4, SDHB, SEC11A, SEC14L2, SEC31A, SEC61A2, SEH1L, SEMA3B, SEMA3F, SEMA6A, SENP6, SERINC1, SERINC3, SERPINI1, SERTAD2, SETD5, SFPQ, SFRP1, SFRP4, SFTPB, SFTPC, SFXN3, SGPL1, SGTA, SH3BP5, SH3YL1, SIGMAR1, SIRT5, SIRT7, SKP1, SKP2, SLC12A5, SLC14A1, SLC16A1, SLC1A1, SLC20A1, SLC22A5, SLC25A12, SLC25A14, SLC25A3, SLC25A5, SLC25A6, SLC33A1, SLC35A2, SLC35B1, SLC35D1, SLC35F2, SLC38A7, SLC48A1, SLC4A10, SLC4A5, SLC7A5, SLC7A6, SLC9A6, SLIRP, SMAD1, SMAP1, SMARCC2, SMN1, SMOX, SNAP25, SNAPC5, SNCA, SNED1, SNRK, SNRNP27, SNRPA1, SNRPB, SNTA1, SNU13, SNX10, SNX27, SOBP, SOCS5, SORBS1, SORD, SOX2, SPAG1, SPCS1, SPEN, SPG21, SPHK1, SPINT2, SPOP, SPOUT1, SPSB1, SQLE, SREBF1, SRGAP3, SRP19, SRP72, SRPX, SRR, SRRT, SRSF2, SRSF5, SS18L1, SSH1, ST3GAL5, STAG2, STAM, STARD3, STAT1, STAT6, STAU1, STK10, STK25, STK39, STMN2, STOM, STRADA, STX10, STXBP1, SUB1, SUCLA2, SUMO1, SUPT20H, SUPT4H1, SUPT7L, SV2A, SVIL, SYN1, SYNC, SYNCRIP, SYNE2, SYNE3, SYNGR3, SYNJ1, SYNPO, SYP, SYPL1, SYT1, TAC1, TACO1, TAF15, TAF1D, TAF2, TAGLN, TAOK2, TAOK3, TAPBP, TAS2R14, TAX1BP1, TAX1BP3, TBC1D16, TBC1D2B, TBC1D9, TBCC, TBCD, TBK1, TBL1X, TCEAL1, TCEAL2, TCERG1, TCF12, TCF4, TCF7L1, TCF7L2, TDO2, TECPR2, TEFM, TERF2IP, TFDP1, TGFB2, TGIF2, THADA, THOC2, THYN1, TIA1, TIMM17A, TIMM44, TJP1, TLE3, TLR4, TLR5, TM2D1, TM2D3, TMBIM1, TMCO1, TMED10, TMED3, TMEM126B, TMEM147, TMEM14A, TMEM151B, TMEM183A, TMEM186, TMEM260, TMEM63A, TMEM94, TMSB10, TMT1A, TMUB2, TMX4, TNFAIP8, TNFRSF1B, TNFRSF21, TNFSF10, TNIK, TNIP1, TNIP2, TNKS, TNPO1, TNS1, TNS2, TNS3, TOB2, TOMM20, TOMM70, TOPBP1, TOX3, TPD52, TPD52L2, TPGS2, TPI1, TPMT, TPR, TRAK1, TRAPPC13, TRIB3, TRIM24, TRIM27, TRIM33, TRIM36, TRIM37, TRIOBP, TRIP10, TRIP6, TRMT11, TRPS1, TRPV2, TSC2, TSEN34, TSKS, TSNAX, TSPAN13, TSPAN15, TSPAN4, TSPAN7, TSPYL1, TSPYL5, TTC28, TTC3, TTF2, TTLL3, TTLL4, TTLL5, TUBA1B, TUBA1C, TUBA3C, TUBA4A, TUBB, TUBB2A, TUBB3, TUBB4B, TUBD1, TUG1, TULP3, TUSC3, TXN, TXNDC9, TXNIP, TXNL4B, UAP1, UBA3, UBE2C, UBE2D1, UBE2D2, UBE2E3, UBE2G1, UBE2M, UBE2N, UBE2V2, UBE3A, UBE4A, UBFD1, UBL3, UBQLN2, UBXN7, UFM1, UGT1A1, ULK1, UNC45A, UQCR10, UQCRC1, UQCRC2, UQCRFS1, UQCRH, UQCRQ, URI1, USH1C, USP12, USP13, USP14, USP15, USP19, USP25, USP33, USP4, USP46, USP47, USP6, USP9X, UTP11, UTP18, VAMP2, VAMP3, VAMP4, VAT1, VBP1, VDAC3, VRK3, VSNL1, VWF, WAPL, WAS, WASF1, WBP1L, WBP4, WDR45, WDR47, WDR59, WDR6, WDR7, WIF1, WIPF2, WNK1, WSB1, WWC1, WWC3, WWP2, XBP1, XPNPEP3, XRCC6, YME1L1, YPEL5, YTHDC2, YWHAB, YWHAH, YWHAQ, YWHAZ, ZBTB20, ZBTB35, ZC3H15, ZC3H4, ZC3HAV1, ZFHX4, ZFP36L1, ZFP36L2, ZHX2, ZHX3, ZKSCAN8, ZMAT3, ZMYM4, ZNF133, ZNF136, ZNF140, ZNF148, ZNF185, ZNF189, ZNF217, ZNF24, ZNF264, ZNF267, ZNF268, ZNF274, ZNF287, ZNF337, ZNF34, ZNF365, ZNF395, ZNF444, ZNF500, ZNF506, ZNF544, ZNF638, ZNF669, ZNF692, ZNF804A, ZNF84, ZNHIT3, ZRSR2, ZW10
